Paper: PMC12481379
Source: Rummagene, which extracts columns of genes from supplementary tables. Genes are given as human symbols even where the study used another organism, and not in the table's order.

Column: jitc-13-9-s001.pdf-2-Unnamed_0
Genes (39): ABCA1 ABCA12 ABCA3 ABCA5 ABCA7 ABCA8 ABCB11 ABCB4 ABCD3 ABCG1 ABCG4 ABCG5 ABCG8 ACACA ACACB ACADL ACADVL ACAT1 ACAT2 ACBD3 ACE ACOT11 ACOT12 ACOT13 ACOT4 ACOT6 ACOT7 ACOT8 ACOT9 ACOX2 ACSL1 ACSL3 ACSL4 ACSS1 ACSS2 ADH4 ADIPOQ AGO1 AGO2

Column: jitc-13-9-s001.pdf-3-AGO3
Genes (40): AGO4 AGPAT2 AGT AGTR1 AIFM1 AKR1C1 AKR1C3 AKR1C4 AKR1D1 ALB ALCAM ALDOC ALG12 ALG6 ALG9 ALMS1 AMACR ANGPTL3 ANGPTL8 ANTXR2 ANXA1 ANXA13 ANXA2 ANXA5 ANXA6 APOA1 APOA2 APOA4 APOA5 APOB APOBR APOC1 APOC2 APOC3 APOD APOE APOF APOH APOL1 APOM

Column: jitc-13-9-s001.pdf-4-APOO
Genes (41): APTX AQP1 AQP8 ARL4C ARL6 ARV1 ASS1 ATAD3A ATF3 ATF5 ATP6AP1 ATXN2 AVPR1A AXIN2 B4GALT1 BAAT BBIP1 BBS1 BBS10 BBS12 BBS2 BBS4 BBS5 BBS7 BBS9 BCL2L11 BMP2 BMP5 BTK CACNA1H CARD11 CARM1 CASP9 CAV1 CAV2 CAV3 CBS CD24 CD36 CD48 VMA22

Column: jitc-13-9-s001.pdf-5-CD55
Genes (41): CD79A CD81 CD9 CDH13 CEL CEP19 CEP290 CETP CFLAR CH25H CHD9 CHKA CIDEB CLIP3 CLN3 CLU COG4 COLEC12 COMT CPEB2 CREB3L3 CREBBP CRH CRP CTNNB1 CXCL16 CYB5R1 CYB5R2 CYB5R3 CYP11A1 CYP11B1 CYP11B2 CYP17A1 CYP19A1 CYP1A1 CYP1B1 CYP27A1 CYP27B1 CYP2R1 CYP39A1 CYP3A4

Column: jitc-13-9-s001.pdf-6-CYP3A43
Genes (41): CYP3A5 CYP46A1 CYP7A1 CYP7B1 CYP8B1 DAG1 DBP DDIT4 DEAF1 DGAT1 DGKQ DHCR24 DHCR7 DHRS11 DIO1 DKK3 DLK1 DYRK1B EBP ECH1 EDN1 EEPD1 EGF EGFR EHD1 EIF4E ELOVL2 ELOVL3 ELOVL4 ELOVL5 ELOVL6 EMD ENPP7 EP300 EPB41L4A EPHX2 ERLIN1 ERLIN2 ERRFI1 ESR1 ESR2

Column: jitc-13-9-s001.pdf-7-ETHE1
Genes (41): FABP2 FABP5 FADS2 FAM107A FASN FBXO32 FBXO6 FDFT1 FDPS FDX1 FDXR FECH FGF1 FHL1 FLCN FLII FLOT1 FLT3 FLT4 FMO5 FOS FOXO3 GALK1 GALNT2 GGPS1 GHR GHSR GJB2 GLDC GNAI1 GNB3 GPAM GPER1 GPIHBP1 GPLD1 GPR155 GPR183 GPS2 GPX8 GRAMD1A GRAMD1B

Column: jitc-13-9-s001.pdf-8-GRAMD1C
Genes (40): GSK3A GSTM1 GSTM2 GUSB H6PD HDAC3 HDLBP HELZ2 HERC2 HINT2 HMGCL HMGCR HMGCS1 HMGCS2 HNF1A HNRNPU HPR HSD11B1 HSD11B2 HSD17B1 HSD17B10 HSD17B11 HSD17B12 HSD17B2 HSD17B3 HSD17B4 HSD17B6 HSD17B7 HSD17B8 HSD3B1 HSD3B2 HSD3B7 HTT IDI1 IDI2 IFT172 IFT27 IFT74 IGF1R IKZF1

Column: jitc-13-9-s001.pdf-9-IL12A
Genes (40): IL12RB1 IL17A IL17B IL17C IL17D IL17F IL25 INHBA INHBB INSIG1 INSIG2 IQSEC2 IRF5 ISL1 ITLN1 JAG1 JAK2 KDM1A KDM1B KDM3A KDM4A KIF12 KLF9 KLK3 KPNB1 LAMTOR1 LAT LAT2 LAX1 LBP LBR LCAT LCK LDLR LDLRAP1 LEP LGALS2 LGALS3 LGMN LIMA1

Column: jitc-13-9-s001.pdf-10-LIPA
Genes (39): LIPC LIPG LMNA LPA LPCAT3 LPL LRP1 LRP6 LRP8 LRPAP1 LSR LSS LYN LZTFL1 MAGEL2 MAL MAL2 MALL MAPK8IP1 MBTPS1 MBTPS2 MED1 MED15 MEF2A METTL21C MGAT1 MKKS MKRN3 MKS1 MLC1 MMEL1 MOV10 MPO MSI1 MSMO1 MSR1 MSTN MTF1 MTOR

Column: jitc-13-9-s001.pdf-11-MTTP
Genes (41): MVD MVK MYLIP MYO5B MYOD1 NACC2 NAXE NCOA1 NCOA2 NCOA6 NCOR1 NCOR2 NFIL3 NFKBIA NFYA NFYB NFYC NGLY1 NPAP1 NPAS4 NPC1 NPC1L1 NPC2 NPHP1 NR1H2 NR1H3 NR1H4 NR1I2 NR3C1 NSDHL NUP107 OCRL OSBP OSBP2 OSBPL10 OSBPL1A OSBPL2 OSBPL3 OSBPL5 OSBPL6 OSBPL7

Column: jitc-13-9-s001.pdf-12-OSBPL8
Genes (41): OSBPL9 PAF1 PAG1 PBX1 PCK1 PCK2 PCSK9 PCYOX1 PCYT2 PDIA2 PDK3 PEX12 PHKA2 PHKB PHKG2 PI4K2A PIK3R5 PIKFYVE PLA2G2A PLA2G2E PLA2G3 PLA2G5 PLA2G7 PLAUR PLPP6 PLSCR1 PLTP PMM2 PMP2 PMVK PNKP PNLIP PNRC1 PON1 POU2AF1 PPA2 PPARA PPARD PPARG PPARGC1A PPP1R17

Column: jitc-13-9-s001.pdf-13-PPT1
Genes (41): PRKAA1 PRKAA2 PRLR PRNP PROM1 PROM2 PSAP PSMB8 PTCH1 PYGL RAI1 RAN RDH8 REST RORC RPL14 RPS6KB1 RSPO1 RXRA RXRB S100A11 SAMD1 SAR1B SC5D SCAP SCAPER SCARB1 SCARB2 SCARF1 SCD SCNN1A SCNN1B SCNN1G SCP2 SCP2D1 SCRIB SDCCAG8 SDR42E1 SEC14L2 SEC23A SEC24A

Column: jitc-13-9-s001.pdf-14-SEC24B
Genes (41): SEC24C SEC24D SEMA3B SERINC1 SERPINA12 SERPINF1 SETX SGK1 SHH SIDT1 SIRT1 SIRT6 SLC22A24 SLC25A13 SLC25A36 SLC27A2 SLC27A4 SLC27A5 SLC2A3 SLC37A4 SLC38A9 SMARCD3 SMO SMPD1 SMYD3 SOAT1 SOAT2 SOD1 SORBS1 SORL1 SORT1 SP1 SPIB SQLE SRD5A1 SRD5A2 SRD5A3 SREBF1 SREBF2 SSTR2 SSTR3

Column: jitc-13-9-s001.pdf-15-SSTR4
Genes (40): SLC35D4 SSTR5 STAB1 STAB2 STAR STARD3 STARD3NL STARD4 STARD5 STC1 STOM STS STX12 STX5 SULT1E1 SULT2A1 SULT2B1 SYNE1 SYNE2 SYP TBL1X TBL1XR1 TBX2 TDP1 TFAP4 TGFB1 TGS1 THBS1 THEM5 TIMM10 TM7SF2 TMEM176B TMEM43 TMEM97 TNFRSF12A TNFSF15 TNPO3 TNRC6A TNRC6B TNRC6C

Column: jitc-13-9-s001.pdf-16-TP53INP1
Genes (35): TREM2 TRIB3 TRIM32 TSHB TSPO TSPO2 TTC39B TTC8 TTPA UBA52 UBE3B UBR1 UGT1A1 UGT1A6 UGT2A3 UGT2B15 UGT2B17 UGT2B28 UGT2B4 UGT3A1 USP8 UTS2 VAPA VDAC1 VDAC2 VLDLR WDPCP WNT4 YJEFN3 ZC3HC1 ZDHHC8 ZFP36 ZFP36L1 ZFP36L2 ZNF764

Column: jitc-13-9-s001.pdf-17-gene_name
Genes (54): ABCA7 ABCB4 BTK CD9 CFLAR CREB3L3 CREBBP CYP3A43 CYP46A1 CYP51A1 DKK3 ELOVL5 FECH FHL1 FLT4 GRAMD1B H6PD HSD17B6 IDI1 ISL1 KDM1A KDM4A LIMA1 MBTPS2 MKS1 MPO MSMO1 MSR1 MYLIP NFYA NFYC NPC1L1 NR1H3 NR1H4 OSBPL5 OSBPL7 PAF1 PHKA2 PLAUR PNKP PON1 PROM1 SDCCAG8 SEMA3B SLC25A13 SLC2A3 SOAT1 STAB1 STARD3NL SYNE2 TDP1 TNFRSF12A TNPO3 UTS2

Column: jitc-13-9-s001.pdf-18-PDK3
Genes (55): ABCB11 ACACB ACADVL ACAT1 ACOT7 ACSL4 AGO1 ALG6 ALG9 APOB APOH ATP6AP1 B4GALT1 CETP COMT EDN1 ESR1 FDFT1 GRAMD1A HSD17B10 HSD17B2 HSD3B7 IFT74 IL12RB1 JAK2 LAT2 LRP6 MED15 MEF2A NCOA1 OSBPL3 OSBPL6 OSBPL8 PAG1 PLA2G10 RDH8 REST SCARB1 SCARF1 SCD SEC14L2 SIDT1 SIRT1 SIRT6 SLC27A5 SMARCD3 SORBS1 SREBF1 SULT2B1 TFAP4 TNRC6A TNRC6C TREM2 ZC3HC1 ZDHHC8

Column: jitc-13-9-s001.pdf-19-LGALS2
Genes (54): ACOT8 ALDOC ANXA13 APOL1 AQP8 CAV1 CAV2 CD79A CLIP3 COG4 CYB5R3 CYP3A5 DBP DYRK1B ECH1 EMD EP300 ERLIN1 ETHE1 GALK1 GSK3A HSD17B1 IFT27 JAG1 KPNB1 LGMN LIPA LIPG LSR MLC1 NFKBIA PCK2 PEX12 PHKB PLTP PPP1R17 PYGL RAI1 RPS6KB1 SEC23A SETX SQLE STS SULT2A1 SYP TBL1X TGFB1 TMEM176B TMEM97 TNRC6B TRIB3 TSPO UGT2B10 VAPA

Column: jitc-13-9-s001.pdf-20-SULT1E1
Genes (55): ABCD3 ACADL ACOT13 ALMS1 APOA1 APOA4 APOA5 APOC3 ARL6 BMP5 CD48 CD81 CHKA CYP27B1 DHCR24 EHD1 ELOVL4 ERRFI1 FBXO6 FGF1 FOXO3 GHR GNB3 GPLD1 HDLBP HMGCL HMGCR HMGCS1 HSD11B1 IL17A IL17F KDM3A KLF9 LPCAT3 MVK NR3C1 NUP107 OSBP OSBPL9 PCYOX1 PIKFYVE POU2AF1 PPARD PPARGC1A PRLR SC5D SCAP SCNN1A SCP2 SEC24A SERINC1 SGK1 SLC25A36 STX12 TSPO2

Column: jitc-13-9-s001.pdf-21-TRIM32
Genes (55): ACAT2 ACOT2 ACOT9 ACSL3 ACSS2 AGO2 AGO3 AKR1D1 ANGPTL8 APOC1 APOE ASS1 BBS2 BBS9 BMP2 CLU EEPD1 ELOVL3 EPB41L4A EPHX2 FLT3 GHSR GNAI1 GPAM HELZ2 HERC2 HSD17B3 IL17B IL17C INHBA INSIG2 IQSEC2 IRF5 LAX1 LBP LDLR LRP1 MAPK8IP1 MED1 MGAT1 MKKS MYOD1 NFYB NPC2 NR1H2 OCRL OSBPL2 PCK1 PLA2G5 PPT1 SMO SRD5A3 SYNE1 TBX2 ZFP36

Column: jitc-13-9-s001.pdf-22-STARD3
Genes (55): ABCG5 AGO4 AGT ANGPTL3 ANXA1 APTX BAAT CASP9 CD36 CH25H CIDEB CPEB2 CRP CYP19A1 CYP1B1 CYP27A1 ERG28 FADS2 FDX1 FLOT1 FMO5 GPS2 GSTM1 HINT2 HMGCS2 HNF1A HSD17B4 HSD17B7 IFT172 KIF12 LGALS3 MSI1 MSTN NIBAN1 PPARG PRKAA1 RAN SAA2 SCP2D1 SELENOS SERPINF1 SLC35D4 SLC37A4 SORL1 SORT1 SSTR4 STAB2 TGS1 THBS1 TIMM10 TSHB TTPA UGT2A3 UGT2B28 VMA22

Column: jitc-13-9-s001.pdf-23-USP8
Genes (55): ABCA12 ABCA8 ABCG8 AGTR1 BBS4 BBS7 CARM1 CDH13 CELA2A CRH CYP11A1 CYP1A1 CYP39A1 DGKQ EBP EGF EGFR ERLIN2 ESR2 FABP2 GALNT2 IGF1R KLK3 LBR MAL2 MALL MBTPS1 METTL21C MMEL1 MTTP NCOA2 NCOR1 NPC1 NPHP1 NR1I2 NSDHL OSBPL10 OSBPL1A PIK3R5 PLA2G7 PMM2 PMP2 PNRC1 PPA2 RORC SAMD1 SCAPER SCARB2 SEC24B SLC27A2 SOD1 SRD5A1 STAR UGT3A1 WDPCP

Column: jitc-13-9-s001.pdf-24-VLDLR
Genes (55): ABCA5 ABCG1 ACE ACOT11 ACSL1 ACSS1 AIFM1 AKR1C2 APOA2 ATP5F1A BCL2L11 CBS COLEC12 CXCL16 CYB5R1 CYP11B1 CYP17A1 CYP3A4 CYP3A7 EIF4E FADS1 FBXO32 FDPS FDXR FLCN GGPS1 HNRNPU HSD17B12 IDI2 LAMTOR1 LDLRAP1 LMNA LRP8 LSS MOV10 NACC2 NGLY1 PHKG2 PI4K2A PROM2 SAA4 SAR1B SCLT1 SEC24D SLC7A7 SSTR5 STC1 STOM STX5 TM7SF2 TTC39B UBE3B UBR1 UGT2B4 ZFP36L2

Column: jitc-13-9-s001.pdf-25-PRKAA2
Genes (55): ABCA1 ABCA3 ACOX2 AGPAT2 ALB ANTXR2 ANXA5 ATF3 ATF5 AVPR1A AXIN2 BBS5 BSCL2 CTNNB1 CYB5R2 CYP7A1 DDIT4 FABP5 FAM107A GJB2 GPER1 GPR155 GPR183 GPX8 IL12A IL25 INHBB KDM1B LDLRAD4 LIPC LRPAP1 LZTFL1 MVD MYO5B NAXE NFIL3 PCSK9 PMVK RSPO1 S100A11 SCNN1B SCNN1D SCNN1G SELENON SERPINA12 SHH SLC27A4 SMPD1 SOAT2 STARD4 TP53INP1 TTC8 UGT1A6 VDAC2 WNT4

Column: jitc-13-9-s001.pdf-26-FASN
Genes (55): ABCG4 ACBD3 ACOT12 ACOT4 ADIPOQ ALCAM ALG12 ANXA2 APOF ARV1 BBS1 BBS10 BBS12 CAV3 CAVIN1 CEL CEP19 CHD9 CYP11B2 CYP7B1 CYP8B1 DAG1 DEAF1 DHCR7 ELOVL6 ENPP7 FLII FOS GLDC GRAMD1C GUSB HDAC3 HSD11B2 IL17D ITLN1 LCK LEP LPL MAL MKRN3 NPAS4 PNLIP PRNP SAA1 SCRIB SEC24C SLC38A9 SSTR2 STARD5 TBL1XR1 TMEM43 TNFSF15 UGT2A1 UGT2B7 ZNF764

Column: jitc-13-9-s001.pdf-27-SDR42E2
Genes (55): ACOT1 ACTG1 ADH4 AKR1C1 AKR1C3 AKR1C4 ANXA6 APOBR APOD APOO ARL4C ATAD3A CACNA1H CARD11 CD55 CEP290 CLN3 CYP2R1 DGAT1 DLK1 ELOVL2 HLA-DRB5 HSD17B11 HTT IKZF1 INSIG1 LPA MINAR2 MTF1 MTOR NCOA6 NCOR2 NPAP1 OSBP2 PBX1 PCYT2 PDIA2 PLA2G2A PLA2G2E PLSCR1 PPARA PSAP PTCH1 RPL14 RPS26 RXRA SDR42E1 SLC22A24 SMYD3 SP1 THEM5 UBE2L3 UGT2B15 UGT2B17 ZFP36L1

Column: jitc-13-9-s001.pdf-28-MT-ND3
Genes (31): ACOT6 AMACR APOC2 APOM AQP1 ATXN2 BBIP1 CES1 CYP21A2 DIO1 GSTM2 HSD17B8 HSD3B1 HSD3B2 LAT LCAT PLPP6 PSMB8 RXRB SREBF2 UBA52 UGT1A1 UGT1A10 UGT1A3 UGT1A5 UGT1A7 UGT1A8 UGT1A9 UGT2B11 VDAC1 VMA12

Column: jitc-13-9-s001.pdf-29-UGT1A4
Genes (13): ACACA APOC4 CD24 DHRS11 GPIHBP1 HPR LYN MAGEL2 RTL1 SPIB SRD5A2 SSTR3 YJEFN3
